Paper: PMC8259624
Gene lists read by software from the paper's tables and supplementary files (Rummagene). Names were converted to human gene symbols, whatever the organism studied; row order is not kept.

Column: fneur-12-636139.nxml--Pro-inflammatory_cytokines_chemokines_and_their_source
Caption: CXCL11, and NGF as well as on the damage of ACs and DA neurons (**Table 7A**)  Cytokines and their source in the mouse model of PARK7 PDIFNγIL-1βIL-1RaIL-6IL-16IL-17CXCL11NGF
Genes (5): CXCL11 IL17A IL6 IL6R NGF
